Paper: PMC6861237
Source: Rummagene, which extracts columns of genes from supplementary tables. Genes are given as human symbols even where the study used another organism, and not in the table's order.

Column: 41598_2019_Article_53684.nxml--Antibody
Caption: and DbH but in contrast to the vessels they did not present NPY (Fig. **2**)  Percentage of nerve fibers immunoreactive for a specific marker in autonomic skin structuresDBHTHNPYVACHTVIPSUBPCGRP
Genes (5): NPY, TFF2, TH, UCHL1, VIP

Column: 41598_2019_Article_53684.nxml--IR_positivity
Caption: and DbH but in contrast to the vessels they did not present NPY (Fig. **2**)  Percentage of nerve fibers immunoreactive for a specific marker in autonomic skin structuresDBHTHNPYVACHTVIPSUBPCGRP
Genes (5): DBH, NPY, SLC18A3, TH, VIP
